Paper: PMC12524480
Source: Rummagene, which extracts columns of genes from supplementary tables. Genes are given as human symbols even where the study used another organism, and not in the table's order.

Column: ijms-26-09826.nxml-Table_1-Sirtuin
Genes (6): SIRT2 SIRT3 SIRT4 SIRT5 SIRT6 SIRT7
